Gene lists read by software from the paper's tables and supplementary files (Rummagene). Names were converted to human gene symbols, whatever the organism studied; row order is not kept.

Genes (5): NCAPG2, PTCHD3, CD200, FTMT, TIMM8A
Column: plants-12-00977.nxml--Site
Caption: located outside towns and cities with small settlements devoted to agricultural and forestry activities (**Table 1**)  Information on sampling sitesMTFMRCMTVPTRARPMTBMTS

Paper: PMC10005416
